Paper: PMC5519677
Source: Rummagene, which extracts columns of genes from supplementary tables. Genes are given as human symbols even where the study used another organism, and not in the table's order.

Column: 41598_2017_6083_MOESM2_ESM.xls-Data5-Unnamed_1
Caption: Firstly, utilizing the Fisher’s enrichment analysis, drug-gene set network (Supplementary Data **1**)  Supplementary Data
Genes (401): POU4F2, SOX6, CCND1, CREM, ATF5, SOX3, LMX1B, TFAP2A, YBX1, SOX9, ZBTB2, HOXB7, HLF, LCOR, CAMP, PPARG, HDAC2, HDAC11, HEXIM1, NRF1, IL2, PROX1, EAPP, EGFR, NFYA, TRIM32, FOXL2, IFI16, KLF4, MYC, BMPR1A, TAF4, COPS5, CEBPD, ERF, CTCF, CTBP1, ETV4, HDAC1, NPM1, FOXA1, HSF2, TBX21, BMP4, KAT2B, CREB1, RFXANK, SRC, MAX, BMPR1B, GNRH1, RXRA, PREB, HIF1A, MAPK14, ERCC2, SP3, ELK1, TNFSF12, ATF2, EGR1, ELF3, XBP1, GATA1, HDAC7, RBPJ, ZNF382, RBL2, NFKB2, NANOG, HDAC9, RELA, NR0B2, RUNX3, NCOA3, SMAD2, ING1, LMO2, SIRT1, MYB, TLR4, SP1, DNMT1, PGR, TP63, ABL1, HMGB2, BCL6, ELL, JUN, LHX2, MYCN, POLR1H, PPARA, CEBPA, POU3F2, STAT6, TLR2, IFNG, E2F3, CREBBP, CDX2, SMAD7, IFNB1, MCM4, CRX, SMG1, WT1, RARA, HIPK2, NR2E1, STAT5A, AIRE, ZNF300, BCL3, EPAS1, MDM4, KLF10, PBX1, ESR1, RBL1, RUNX1T1, E2F4, BDP1, EZH2, HBP1, RB1, PDGFB, TP53, HDAC4, MSC, MITF, MECP2, PARP1, ENO1, HOXD3, IRF2, UHRF1, GATA3, LIN28B, PDX1, IL4, EHMT2, FOXA2, PTTG1, HNF4A, TNF, ZFP42, REL, NFYB, NCOR2, FOXO1, JUND, JARID2, MYBL2, HOXA10, TNFAIP3, DDIT3, ATF1, SRSF1, PAX5, TFAP2C, IL1B, FOXP3, ARNT, SATB1, ZEB2, PAWR, NUPR1, NR1H3, IRF4, SMARCA4, STAT5B, HOXA1, SPI1, VDR, PPP3R1, PER1, TLR8, PTEN, BRD2, NR0B1, WWP1, MTF1, AATF, MLLT10, PDLIM7, NR4A1, CTNNB1, NR3C1, GATA6, BFSP1, RUVBL1, LDB1, FLI1, FOSL1, PER2, MLLT3, CEBPB, TEF, SREBF2, PITX1, MSX2, MYF5, AIP, NFKBIA, MAF, IRF3, EGR3, REST, TP73, E2F1, BACH2, SP100, NFIC, IRF9, FOXJ1, LMO4, JUNB, ELF4, SIM2, CREB5, MAML1, HEY1, KLF6, SREBF1, IRF6, HDAC5, AKT2, ETV5, AR, PML, IL6, NR1I2, MAZ, ESR2, CEBPG, MXI1, TLR7, NKX3-1, TBX3, PPARGC1A, ATF3, EP300, MTA1, EGR2, NFYC, PITX2, CDKN1A, RUNX1, HOXD10, LEF1, TCF4, APC, FOSB, SOX2, ING4, MYF6, DDB2, TGFB1, FOXM1, PSMD9, FHL2, BPIFA1, PAX2, XRCC5, TLX1, TBX2, HMGA1, NRL, E2F6, ETS2, TWIST1, JDP2, SMAD1, NCOR1, SNAI2, LRRFIP1, HSF1, NFKB1, NKX2-5, YY1, CEBPE, RELB, DDX5, PPARD, TCF7L2, RFXAP, HDGF, MYOG, XRCC6, TFEB, NR5A1, HIF3A, FUS, IRF1, NR3C2, PDGFA, NFIB, NFE2L2, STAT4, FOS, RUNX2, E2F8, FOXO3, TRIB3, SMAD3, ASH1L, NELFCD, HEY2, AKT3, STAT1, ATF4, ZBTB17, BCL11B, ZHX3, ARID1A, POU2F1, SF1, TBP, TRERF1, BRCA1, AGO2, RFX5, IRF8, AKT1, POU1F1, MEN1, IRF7, USF1, SNAI1, TWIST2, ETV3, ESRRG, HDAC3, ID2, BMP2, TSG101, USF2, KLF5, HOXA9, SIX1, APEX1, ZBTB7A, GFI1, SNIP1, GCM2, PDGFD, LIN28A, BMP6, MCM2, HCFC1, HNF1A, KDM2A, FOXO4, RASGRF1, GATA4, NR2F2, OTX2, RBMX, NFIL3, ZFP36, HTATIP2, NF1, F2, NFATC2, TBX5, ZBTB16, NFAT5, TSC22D3, GLI1, NR1H2, WWTR1, KLF12, GEMIN2, SHOX, POU5F1, PRKCA, SRF, SP2, SPDEF, CIITA, SOX10, JAG1, STAT3, DNMT3A, FOSL2, ATM, HIC1, NR1H4, SMAD4, VHL, ETS1, NAB2, TCF3, MYOD1, TLX3, KLF2, ZEB1, ILF2, GLI2

Column: 41598_2017_6083_MOESM2_ESM.xls-Data6-Unnamed_2
Caption: Firstly, utilizing the Fisher’s enrichment analysis, drug-gene set network (Supplementary Data **1**)  Supplementary Data
Genes (331): HDGF, HOXB7, GATA4, SP1, RUNX3, RFXANK, HTATIP2, NFIL3, CREM, RXRA, WT1, SMAD3, CTCF, PBX1, SMAD4, SPI1, NR3C2, CEBPG, NKX2-5, GATA1, JDP2, MTF1, PML, ZBTB16, HDAC2, ESR2, HOXD3, NR1I2, ZEB1, SOX3, SP3, CEBPA, MYC, MAF, NPM1, HOXA10, RELB, GATA3, UHRF1, ENO1, HSF2, PROX1, MAML1, KLF10, NFKB1, SP100, PAX2, NR0B1, STAT4, NRL, STAT1, SMAD1, NF1, MTA1, ZNF300, TBX3, NR4A1, USF1, TNFAIP3, FUS, EHMT2, NR1H3, SATB1, MSC, CRX, SIM2, RBMX, MYOG, MAZ, BCL3, NFKB2, GLI2, MDM4, NR1H2, KAT2B, MLLT3, KLF6, CREB1, SIRT1, HDAC11, ING4, DNMT1, ARID1A, DDIT3, IRF3, BACH2, SP2, FOSB, FLI1, TP73, MYF6, ATF5, FOSL2, HEY1, HNF4A, RARA, NCOR2, ING1, CEBPE, RELA, MYOD1, HBP1, USF2, STAT3, FOXA1, HDAC7, SNIP1, TSC22D3, ERCC2, ASH1L, TBX21, PDX1, ZBTB2, POU3F2, HDAC4, DDB2, FOXO3, FOXL2, CTNNB1, XRCC5, PITX1, RFXAP, JARID2, PPARGC1A, E2F3, EP300, TCF7L2, MYBL2, TBP, CREBBP, ATF1, CIITA, KLF5, ETS1, RUVBL1, CREB5, PARP1, PREB, JUND, ILF2, HMGB2, TCF4, AIRE, IRF7, TFAP2A, HDAC1, HNF1A, NCOA3, LDB1, IRF1, NR1H4, YY1, STAT5A, SOX6, CTBP1, RB1, XBP1, SMAD2, TFAP2C, ATF3, NFATC2, OTX2, SOX9, NFYA, GFI1, RBPJ, SNAI2, LHX2, KLF4, MXI1, RBL2, LMX1B, ELF4, ETS2, WWTR1, APEX1, NFYB, SMAD7, BCL6, SF1, SPDEF, EZH2, PAWR, POLR1H, VDR, FOXO4, PGR, PITX2, KLF12, RFX5, ID2, TAF4, MSX2, GCM2, NR5A1, ELK1, NKX3-1, VHL, E2F6, AR, NELFCD, PPARD, FOS, STAT5B, NAB2, CDX2, TWIST1, TFEB, MYCN, EPAS1, HEXIM1, LCOR, ZFP36, NFAT5, LEF1, SHOX, NR2F2, ELL, ESR1, FOSL1, HDAC9, HDAC5, HOXA1, SOX10, HIF3A, TRIB3, CEBPB, NFE2L2, LRRFIP1, RUNX1, POU4F2, BDP1, NFKBIA, ETV4, NRF1, ZHX3, STAT6, PER2, FOXO1, EAPP, PTTG1, EGR1, TSG101, GATA6, PPARG, ERF, PPARA, IFI16, AIP, HSF1, HIPK2, ELF3, LMO4, HDAC3, ZNF382, JUNB, EGR2, MYB, BRCA1, MITF, NR3C1, FOXM1, NCOR1, NFIC, SRF, HIC1, FOXP3, SRSF1, YBX1, HMGA1, NFYC, WWP1, MCM4, TBX2, SREBF2, REL, NFIB, ETV3, ATM, IRF9, TCF3, E2F8, HCFC1, MEN1, XRCC6, IRF2, HIF1A, DNMT3A, TP63, FHL2, MCM2, APC, ATF4, IRF4, HOXA9, JUN, TP53, PER1, COPS5, PAX5, POU5F1, NUPR1, GLI1, E2F4, POU1F1, ABL1, KLF2, ARNT, MYF5, RBL1, NR0B2, TBX5, ZBTB17, E2F1, TWIST2, BCL11B, NANOG, REST, SREBF1, IRF8, CEBPD, ATF2, TRERF1, TEF, HEY2, MLLT10, ZBTB7A, HLF, POU2F1, AATF, SMARCA4
